Paper: PMC5516882
Source: Rummagene, which extracts columns of genes from supplementary tables. Genes are given as human symbols even where the study used another organism, and not in the table's order.

Column: ndt-13-1841.nxml--Gene
Caption: by the International League Against Epilepsy (ILAE) as likely causal variants for idiopathic epilepsy (**Table 4**)  Genetic loci identified and recommended for genetic testing in epilepsy by ILAEATP1A2CACNA1ACHRNA2CHRNA4CHRNB2EFHC1GABRA1GABRG2GABRB3GRIN2AKCNA1KCNMA1KCNMB3KCNJ10KCNQ2KCNQ3KCNT1LGI1SCN1BSCN2ASLC2A1STXBP1
Genes (22): ATP1A2, CACNA1A, CHRNA2, CHRNA4, CHRNB2, EFHC1, GABRA1, GABRB3, GABRG2, GRIN2A, KCNA1, KCNJ10, KCNMA1, KCNMB3, KCNQ2, KCNQ3, KCNT1, LGI1, SCN1B, SCN2A, SLC2A1, STXBP1

Column: ndt-13-1841.nxml--Genes
Genes (7): AUTS2, BMP5, CHRNA7, CNTNAP2, NDE1, NRXN1, PODXL

Column: ndt-13-1841.nxml--Gene_symbol
Genes (12): CARS2, CLN6, COL6A2, DEPDC5, GOSR2, INHA, PRICKLE2, PRRT2, RBFOX1, RBFOX3, SCARB2, SYNGAP1
